Paper: PMC10187936
Source: Rummagene, which extracts columns of genes from supplementary tables. Genes are given as human symbols even where the study used another organism, and not in the table's order.

Column: pone.0285018.s007.csv--young; pone.0285018.s007.csv--adult; pone.0285018.s007.csv--old
Caption: cluster 1 and 7, clusters associated with adult and aged Hu-MuSCs (S3 Fig and **S2 Table**)  Gene ranking for each age group resulting from differential velocity t-test.(CSV)  Click here for additional data file
Genes (26): MAP1B, DNAJB1, NR2F2, TMSB4X, COL1A1, KLF6, TPM1, FST, IGFBP7, EDN3, TAGLN, HBEGF, CAV1, NPTX2, ADAMTS8, IER5L, ARID5B, GREM1, CFD, LPL, CRYAB, ETS2, NEB, CDKN1C, RGS16, DIO2
